Paper: PMC11166977
Gene lists read by software from the paper's tables and supplementary files (Rummagene). Names were converted to human gene symbols, whatever the organism studied; row order is not kept.

Column: mmc7.xlsx-Table_S2-Unnamed_3
Genes (163): RPL32, TRH, ITPKB, SAMD12, PHC1, DENND5A, NTRK1, CMPK2, NMNAT3, PPP2R2B, NR2C2, CRABP2, ZNF302, SLC17A5, TMCC1, MGAT4D, SMYD5, THSD4, ZNF143, CD109, EEF1A1, PCOLCE2, CEP43, NAT10, PDLIM5, PEAR1, SDR42E1, MIPOL1, GFRA3, IFT122, WWOX, COA6, M6PR, BIN1, FGD5, IRS4, OBSCN, RBM19, TARBP1, PLS1, MRPL24, MBD4, BBS12, TRPC1, DPYD, DDX24, EIF5, VWF, TSPAN1, MON2, ABTB2, HDX, AFG2A, SMG7, HIPK2, TBC1D32, CHID1, PLN, SH3RF3, CAPN2, CASP6, ADGRL3, TAFA2, PRADC1, RAB11FIP5, HSD17B2, RSAD2, ERICH1, COL4A5, CETN2, USP15, CAND2, JAKMIP2, LRRC71, CLEC3A, RRH, RNF144A, CDC23, CFI, MN1, NUDT6, HMGA2, CCT7, GAR1, RALGAPA1, PLA2G12A, PLXND1, PTP4A1, BRD2, LAMC1, PPP4R4, CAT, ROBO2, IBA57, PSEN2, SLC35F3, TBC1D9, NOTO, BRMS1L, FGF2, PIK3R3, VPS11, SRPK2, MTO1, FEZ1, PRKX, CCR6, ISG20L2, AP2A2, NXT2, HDGF, ATR, ELMOD2, NLGN1, NES, LGSN, STK32A, DNAJC5B, SFXN5, TDRD3, TNFAIP2, ORC5, DPYSL3, TP53BP2, CGAS, CAPRIN1, MUC6, CAPN8, IPO7, MRPS25, CSMD3, SOX4, BCAN, GUK1, PKNOX2, GJC2, METTL25B, NMNAT2, INSRR, SEMA5B, PRCC, PDE7A, COQ8A, NDUFAF5, OXR1, SERPINA10, RBSN, MCUB, TMEM41B, ADGRL2, RNASET2, ETAA1, EXOC3, MPHOSPH6, PPFIA2, CEP85L, DLGAP4, ARAP2, LAMC2, PDCD6, DTHD1, RHO, TBXAS1

Column: mmc7.xlsx-Table_S2-Unnamed_4
Genes (162): VWF, ADGRL3, SLC17A5, DPYSL3, TAFA2, TNFAIP2, TP53BP2, SRPK2, COL4A5, PRKX, SOX4, MGAT4D, ARAP2, HIPK2, RAB11FIP5, ROBO2, BBS12, MRPS25, COA6, TMEM41B, TBC1D9, WWOX, NMNAT2, TARBP1, NDUFAF5, TRPC1, ATR, OBSCN, INSRR, MTO1, GJC2, PDE7A, IPO7, ERICH1, CCT7, MCUB, NLGN1, BIN1, GUK1, PPFIA2, NTRK1, CAPN2, CHID1, NXT2, CFI, NR2C2, ZNF302, FGF2, M6PR, CAPRIN1, MN1, LAMC1, PLS1, RRH, PIK3R3, RHO, TRH, CRABP2, NOTO, USP15, RBM19, DDX24, MBD4, GAR1, NES, LGSN, PLN, DPYD, METTL25B, PRADC1, ISG20L2, DENND5A, CASP6, ABTB2, MPHOSPH6, EEF1A1, ITPKB, FGD5, SH3RF3, VPS11, PLXND1, CGAS, RSAD2, SMYD5, HDGF, MUC6, TBC1D32, CCR6, SEMA5B, PSEN2, JAKMIP2, CDC23, HDX, ADGRL2, ELMOD2, CD109, CSMD3, CAPN8, RNASET2, PKNOX2, CAT, MON2, COQ8A, BRMS1L, IRS4, ORC5, BRD2, NAT10, FEZ1, HSD17B2, PTP4A1, TSPAN1, RPL32, SAMD12, EIF5, RNF144A, NUDT6, AFG2A, TMCC1, NMNAT3, MRPL24, DNAJC5B, MIPOL1, SERPINA10, PHC1, RALGAPA1, CLEC3A, CEP43, TBXAS1, TDRD3, CAND2, THSD4, BCAN, SLC35F3, PEAR1, ZNF143, LRRC71, DLGAP4, CMPK2, RBSN, EXOC3, PDLIM5, LAMC2, PCOLCE2, PPP4R4, HMGA2, PPP2R2B, IBA57, SFXN5, GFRA3, OXR1, PDCD6, SMG7, CEP85L, IFT122, AP2A2, PLA2G12A, DTHD1, ETAA1, SDR42E1, PRCC, CETN2

Column: mmc7.xlsx-Table_S4-Unnamed_3
Genes (710): IGF1, PYGB, GREM2, SLC10A2, DENND1A, RIN2, PUS3, DNER, GRM8, LMX1B, FSD2, GALNS, MAPKAPK5, NUDT6, ABTB3, ACBD6, DUS1L, DTD1, CD36, SAFB, MARK1, DEK, TRNT1, ABHD2, SEMA3A, HECTD1, IMMP1L, DDX46, ITK, AOC1, MOXD1, SLC6A17, TAPBPL, KRT40, PTP4A1, USP15, STK39, PPFIA2, ORC5, RIMKLB, ATL2, AP3M1, RPUSD4, ZNF770, LRRC45, TIMM10, DNAJB6, RAB3B, MMEL1, POLG, SRPK2, DGKB, KRT14, LHX5, ATG9B, RMI2, EIF1, KCNQ1, GSTM3, SEMA3E, TCP11L1, CEP162, KIRREL3, CASR, KCNH2, NUP37, EMP1, PSMA1, VSTM5, SGK1, KRT23, MELTF, MNS1, MAPK4, SCAF8, NCBP3, PTPRQ, PRSS35, DICER1, GALNTL6, DKK2, SOCS1, RNH1, HGF, MAGI2, MVD, CALCA, NRDC, KDM2B, DNAJC24, ROBO2, FGF14, SAMD12, GPS1, CTRC, STX7, PINK1, PCCB, DEPDC7, CRBN, MEGF11, VEGFA, TRPC5, CEP350, DYDC2, TXNDC15, DCPS, CTU2, CHODL, SAMSN1, COL25A1, DENR, FGF19, LRRC17, EPS8L3, KYAT1, ST18, DCXR, PANX3, PRXL2A, H2AJ, RIMS1, P2RY13, GALM, NUMA1, KLF10, C1orf115, NCOR2, AFG2A, DBF4, WHAMM, HAND2, STAP1, CDK5, XPNPEP3, NPAS3, CLRN1, PGM3, PHYHD1, SRPX, PTH2R, PSME4, FAM161A, SLC25A22, SMAD3, TSLIG3A, TSHZ2, RPP30, DCAF5, IRF7, CDT1, TMEM45B, SLC25A17, ING2, GRAP2, ANO3, TMPRSS15, MICOS13, SOS1, NRTN, SEC23B, HRAS, AHCY, LRRN1, HNRNPLL, CDON, CPB1, MGME1, IQCH, RHOF, ARHGEF2, PAPSS1, CUX2, SH2B3, ARFGEF1, DUSP22, TAAR1, MYBPC1, VCL, ZNF804B, MOCOS, CD86, MSL2, NUSAP1, SLC16A14, CNTN4, TXNDC12, TBPL1, SOWAHC, PARPBP, XRCC2, MMP16, FOXM1, PDPN, RWDD4, SAP30, PRMT1, ZNF143, CDH10, CDH15, TIMD4, ABHD12, ABCB8, RFX4, SNX13, LRRC51, PIGZ, CPNE7, ZFPM1, SHISA6, SYT9, OVOL2, CASP9, GNAI1, RPL13, ITCH, ABCC6, C15orf61, COX20, CRK, RBX1, MIX23, DHRS7C, BASP1, RUNDC3B, PRICKLE1, CSTF3, NRIP1, GPX7, RFLNB, MAMLD1, USP47, URM1, YTHDC1, TUT4, FGF3, NRGN, CRB2, SMPDL3A, AACS, VPS53, DNM1, POU3F3, ATCAY, FOXRED1, INCENP, CAMK2N1, PPP2R3A, EXOSC3, ALX3, ERICH6, MON2, TRUB2, SYT2, SPHKAP, FANCI, OTUD7B, ANKRD1, OTOL1, UPF3A, IGF2, SEC24A, YWHAE, ITFG2, ZNF800, TCF21, PRSS23, MFAP5, CSTA, VNN2, ADGRB3, TH, KRT222, MINDY4B, PIK3C2G, EI24, FKBP4, PIEZO1, TPK1, MED7, FBXO40, TMEM120B, RNF175, RALA, SWI5, AAGAB, UBB, STOX2, MYOM2, FAM162A, VAMP1, CELF5, KAT14, TIRAP, HEPHL1, PCGF5, INS, KITLG, PDE8A, HEBP1, CLASP1, ARFGAP3, AGMAT, TOMT, CBFA2T3, CALD1, DAPK3, RLBP1, ME3, SV2A, ITPKA, TSPAN14, LHFPL3, TMEM63C, DHX57, DCAF1, LRRC75A, ZFP64, MMS22L, ABI3BP, SLC2A12, PABPN1L, DZANK1, TEAD4, BTF3L4, RBM19, TRAPPC11, C5orf24, TAAR5, DKK3, TENM1, FAM43B, ATP2A2, ADAM22, CLMN, DAW1, SCRG1, ENDOG, LAMTOR1, ACSF3, SEMA3C, ADGRL3, KRT12, DOLK, SLC27A4, SEC61B, PCDHA6, MANSC1, ERBB4, AGTR1, TMEM9, RNF141, CBLN2, PTPRF, ROBO3, PDSS2, GABRQ, LRRC8A, CHMP1A, IL17C, CYB5R4, MYO1C, TNNI1, RASSF7, DUS3L, LHX4, TNFRSF11B, CENPC, METTL21C, APRT, ABCB9, P2RY12, SYTL5, KBTBD11, ARPC3, DOP1A, TAAR2, IRF4, RIPPLY2, HYLS1, EIF4A3, CD24, TULP3, MORN3, P2RY14, POLR3F, HNRNPU, KAZN, PBX3, SACK1F, ODF1, DNAJC16, FMN2, KPNA1, ASPSCR1, NANOG, GNB5, PDE3B, VWA5B1, IKZF5, PCBD2, WEE1, SNAP91, TFG, FOXJ3, ADM, LRRC56, HOMER2, FOXP1, CSNK1D, MYLK, AMPD3, ALDH2, GNAI3, ANKRD11, EFHD2, CUBN, MRPL51, ZDHHC22, NAALADL2, SAR1B, BRI3BP, DLC1, SLC22A31, ATP4B, CCDC85A, CCDC63, ACTN1, ADGRG7, NDUFAF1, CALN1, MSANTD2, RNF144B, DRAM1, CRISPLD2, APOLD1, RASGRP3, ADIPOR2, SLC2A14, RFNG, HTR7, GALNT7, WASHC3, LGSN, TNRC6B, NMRK2, SPIC, CHKA, SYNE3, DYNLT2B, TMEM255B, LRRC55, PMCH, BRAP, LRRTM2, RWDD2A, ZC3H18, IPO7, RPS12, RASSF9, RAC3, PTPRT, FASTK, GPN3, LRRC38, TRMT9B, CSTB, SH3RF3, MASP1, CDK13, MGAT4C, GNPTAB, NTF3, SIAH2, HAVCR1, FSD1, MAOA, ALG2, USP10, AMY1A, BEND3, LAD1, NCAPD2, FHAD1, OLIG3, CIDEC, FABP7, KDM4A, GNAT2, HEPACAM, IL5RA, PRDM2, GPR87, AICDA, HMGA2, SLC6A6, ST3GAL4, RNF34, CDA, TNNT2, PKP1, MED17, TEX9, MRTFA, FAM185A, PFN3, PPP1R12B, SCARB1, HSPA13, HDAC9, SHD, CDKN2AIP, UVRAG, FAM234B, FHIP2A, ARHGAP12, DOC2B, ETAA1, YJU2, ATXN2, AQR, TRIP12, MUL1, PACSIN2, CNP, CNOT12, NDFIP2, ATP9B, VPS37B, CHAMP1, RRBP1, PHC1, FGF4, GAPDH, CYTH3, MYO5C, TTC39A, COQ4, SLC43A3, CPA6, TFDP1, DHX37, SIRAL1, NCBP2, KRT17, HSD11B1L, TMEM200A, MPND, SUGCT, QSOX1, CSRP1, SLC4A2, TMEM132C, CCT4, SHISAL2A, HEATR5A, DDX47, CAMLG, STRIP1, APLNR, NOS3, ETS1, GAS6, CCL20, SPTSSB, MTUS1, STT3A, CDKAL1, GAS7, SLC18B1, CIPC, CHEK1, BORCS5, CADM1, SPOCK1, MTMR11, CTBP1, KRT24, MPLKIP, NAV1, SHANK3, PALS2, HMX3, HMX2, PTPRM, CYBA, TBC1D13, GPR171, DRC8, BIRC5, GNAT3, SWAP70, MVB12B, MTRES1, SMC6, HMGB2, ZC3HAV1L, GSG1, AHCYL1, FBXL13, TPP2, MED13L, CCSER1, ME1, DPH6, FZD4, MYL2, SGCZ, ASIP, SCNN1A, ANAPC7, SSRP1, EEF2, RNPC3, CYP2R1, ZEB1, AMPD2, FGF2, JARID2, GSG1L2, ACADSB, OSBPL9, FAM120A, AZIN1, PDCD1, TMEM51, TFCP2L1, SPG7, LRTM2, LRP6, ACYP2, TEX14, ELP4, TMUB1, ORAI1, KRT13, GPR75, TRUB1, PIAS4, PRPF38A, KMT2E, KLHL36, P2RX3, TTC34, SF3B4, ZNF302, SRPRA, VSNL1, MRAP2, DPEP1, ZNF280D, SNX5, ZBTB7A, SLC16A3, EPS15, DTNBP1, AKR1B10, H3C10, KCNC4, LTO1, RNF166, ORC1, SPOUT1, NECAP1, PHF3, PHETA1, RIC8B, CCND1, CACNA2D4, NUP188, SLC25A40, ARHGEF10, ANAPC5, TPCN2, CTNNA1, ZER1, KMT5B, CSF1, PKIB, BUB3, RAD51C, TEX30, ARHGEF33, MED12L, HIP1R, SDSL, BKGD, ZBTB38, MORN2, UBA6, RTF1, GSTM2, ASCC3, GSDME, FASN, LTBP1, NRG3, GLP2R, ARHGAP24, JUP, ZFYVE9, ZNF804A, A4GALT, ST6GALNAC3, PHF2, BCL2L10, UBR5, TRAPPC2L, CENPX, SGCD

Column: mmc7.xlsx-Table_S4-Unnamed_7
Genes (259): PUS3, PDLIM5, CDH7, RGS19, NRGN, LRP3, MYBPC1, CHODL, KCNQ5, TDRD3, PKD2L2, KLHL3, FNDC11, L3MBTL3, LMCD1, CD44, NISCH, DNAJB2, MSRB3, STK35, CCR5, ROBO1, RSAD2, LRRC23, NMB, PRPF6, CNEP1R1, HSPA13, RUNX3, CNKSR1, DEXI, DUOX2, PKD2L1, DNPEP, MAP1LC3A, NTF3, RTEL1, RB1CC1, NSRP1, PID1, JAKMIP2, DRAM1, FAM13B, GRIP2, ANKZF1, BANK1, DPYSL3, CD109, SPIC, ANKRD11, SLC1A2, P3H3, ADSL, TMSB4Y, SEMA3C, DENND2B, GLT1D1, MGAT5, CACNA1H, MEIS2, DNAJC1, HEPACAM, FGF7, ABCB6, ABCG2, SFMBT1, ROBO2, GPR162, SLC6A6, USP15, COPS2, RPLP2, FGF14, CMTR2, DAW1, CLEC16A, NSMCE1, MON2, ERP44, MTO1, DNER, GNB3, ST6GALNAC5, CALD1, KAT2B, WNT8A, CRB2, MSANTD2, MATN2, AP2A2, INSIG1, GLB1L, RNF144A, NUP37, GSG1L, CLIC4, SLC17A5, RPUSD4, TRIP12, RPS6KA6, RMDN2, PRKCA, RXRA, EEF1A1, SAMD3, STMN3, LAPTM4B, TUBA4A, IL1RAPL1, HYLS1, STK16, BLOC1S2, SEMA5B, POU3F4, ANKRD50, WNT6, RPL29, CACNG5, BBS12, ATG9A, TCEA2, CCL20, CGAS, CLASP2, ITGBL1, AGFG1, BCS1L, FAM227B, SLC7A10, SGO1, STRBP, HDX, ZNF593, WIF1, COL4A4, TNNC1, MATN1, PCDH7, SCD, OXTR, STX17, MFF, KDM8, GAS7, IGF1, COL4A3, STIMATE, MCUB, CNOT9, TRNAU1AP, NALCN, INHBA, NUDT6, GFRA3, GMEB2, SLC23A3, SH3BGRL3, TRIM66, SSH2, AFG2A, HMGA2, ZNF142, ENO2, GLP2R, ZNF423, EBF1, PANX3, KATNIP, USP5, PNPLA2, AFG1L, RAB11FIP2, MBIP, GLI3, WASHC3, ATP2A3, HELZ2, CDCA3, NPL, INVS, IHH, CETN2, FGF2, ZFAND2B, SAMSN1, RAD18, P2RX1, CDC23, CEP85, DYNLRB1, TMPRSS15, PLCD4, TBC1D30, LEMD3, CMPK2, RNF25, ZZEF1, ITCH, ATN1, HNRNPAB, ZNF536, MUC6, CYP1B1, USP25, PIEZO2, CD4, PHYKPL, XCR1, DRGX, LAPTM5, STK36, TNRC6B, SRRM1, CCR2, SOX18, PTPRN, RBM11, USP37, FYCO1, DTWD1, ZNF592, GPR21, RPL27A, SRGAP3, GALK2, DENND1A, PRKAG3, POLR2L, MRPL44, TPI1, TTLL4, C8orf34, CAV3, SPG7, HEATR3, ROBO3, SLC25A22, PIDD1, TBC1D32, RABGAP1, GJA1, ZNF302, NHEJ1, PRKN, HYDIN, LAMC1, CDON, LAMA2, CNPPD1, SH2D4B, SLITRK6, MED13L, CD151, ANK3, CYP27A1, GNPTAB, SEC11A, CAMKK1, NRIP1

Column: mmc7.xlsx-Table_S4-Unnamed_11
Genes (449): RASGRP3, THOC1, NMRAL1, SLC35H1, SPPL2C, GABRA5, SPACA9, SMAD9, SHH, PLPBP, PACS2, PHTF2, ARX, SEMA3E, CYP26C1, GPR158, HSPA14, POLA1, TRAF3, UBE2H, GRHL2, RNF220, OMD, CEPT1, GPD1L, MYO18B, TTC7A, SPATA6, SPATA13, GABRG3, EGR4, TOGARAM2, DIPK1B, IP6K3, YBX1, NEDD9, ELMO2, ECE1, ERI3, TLCD3A, PRPSAP1, ELP4, GSE1, PPP1R16B, CD276, PABPN1L, CDH22, ARHGAP40, AMER2, PDCD6IP, TEX14, PAM16, PPCDC, DAP3, TFIP11, MAGI2, PCGF1, IMPACT, ANKRD9, ADCY7, POLN, SOS1, KLF10, RFXAP, CDC42, CD59, RFLNB, CCDC12, NOTO, SMIM13, MIEF2, TRIP13, GGCT, NRF1, MAP4K3, CCT7, ADGRA2, PPFIA1, THUMPD2, HPS4, RPL14, LEMD2, CEL, NRXN3, ZNF703, KBTBD12, NPHP3, CCDC71L, CORO7, HGF, BTF3L4, MLN, WBP1, RPS6KA5, TRAIP, SLC26A5, AZIN1, CRHR1, SRRD, BSN, TRERF1, TTC39A, TASOR, NOP56, TMEM60, SUN1, SERPINB1, LMNB2, MST1R, ADGRL3, KHDRBS2, IRF8, HS3ST1, TSC1, AKNA, GEMIN4, DOCK1, PTPN12, PRSS23, ASH1L, CLDN19, SMCR8, TIMM17B, SUV39H2, SLC1A7, GPR173, GLOD4, RNF11, C1orf50, NCALD, LOXL1, EXOC6B, CPXM1, KMT2C, ZFYVE9, MFSD12, MYL3, CCDC66, NLRC3, UBA5, KLF12, GINS2, MRPL21, ZFPM2, XRCC2, SCAMP5, GTF3C5, PTEN, RPL7, TBXT, LSM7, SFT2D1, ZMYND11, THBS1, EXOC6, SALL1, AMPD3, SLC22A23, RELN, MXD4, TAF11, NR3C2, SOX5, SOCS5, TOP3A, ENTPD3, OGN, WDR17, SYCP2L, CYP26B1, SEZ6L, BLTP3A, N4BP1, NFIC, EN1, MSTO1, PARVA, NCOA5, RAB11FIP1, MOGS, CYGB, AGBL4, UBE2O, RAB9B, SHANK2, ARHGEF37, RALGDS, ZYG11A, PSMC2, DYSF, SPDYA, TPPP, ZCCHC24, PRPF38A, CDH4, LYVE1, RAB11B, INSC, CDC42BPB, MED22, GPM6A, MARCHF2, CCDC142, MINDY4, TTC39C, NKX2-2, WDR54, GBGT1, TAF4B, RPRML, LTBP1, CINP, WDPCP, GFI1B, RAB11FIP5, ANKS3, VEGFA, SUDS3, MINPP1, ERLIN2, KLHDC10, DRAM2, GRB10, PMPCB, TRMT61B, RNF223, GRK5, GPHN, PRPSAP2, HMG20B, AGRN, NRXN1, RHBDF2, CSNK1A1, REC114, RBM6, WDR43, CNTN6, FBXO41, EFCAB12, DDX27, SLAIN1, MCFD2, USP7, PAX6, NPTN, ATXN7L1, PLP1, MRPS2, STXBP1, AANAT, PXDC1, DNAAF5, BRD7, RAD51C, PPARGC1B, IGSF9B, PRMT2IP, P3H1, SPHK1, VPS53, ANKRD29, BTN1A1, SLC22A31, ABLIM2, TENM1, VPS16, PRADC1, CCDC60, SHMT1, TEKTIP1, XRN2, CDH15, ECHDC2, LLGL1, WHRN, PAX1, WWOX, NIBAN2, IFT38, KCNK12, DGKB, RIT1, RANBP3, IDH3B, PAPSS2, VASN, ORC1, SYT11, ROCK1, AGPAT2, IRAG1, ADIPOR1, ELOVL2, NXN, ACTR5, KIZ, PODN, GPCPD1, VILL, NBEAL2, SGCD, HTR2C, RGS10, LRIF1, FZR1, SERTM1, MON1A, ARRDC4, CTDSPL, GCM2, OSBPL10, EPS15, ARHGAP15, MINAR1, LAMA3, NKX2-4, ADRB3, DCLRE1C, ACTBL2, RUBCNL, CBFA2T3, PIERCE1, MARCO, BGN, CYP26A1, UFM1, PSMG4, TMPRSS9, OPCML, MGLL, HCN4, HSPB8, FRMPD3, ANO1, PAX3, DOHH, DNAJC2, PENK, RNF141, TBXA2R, BRD9, MYO15A, RNF152, PPM1E, NCOR2, RPL36, MYLK4, SHISA4, LMOD1, IGHMBP2, EGFL7, PPIH, TMSB15B, AMN, PPP1R26, BRF2, LUZP2, UBR5, XYLB, STAU2, ATP8A2, ATAD1, ECM2, EIF4E3, TPST2, PPIF, UBE2T, ADTRP, SLC12A7, RPL7A, SH3TC1, USP14, MEF2A, GASK1A, RTKN, NUB1, COX4I1, WRNIP1, TTC7B, USP48, FADD, ZC3HC1, SLC31A2, EMC8, RBMS3, SETD2, DOC2B, GIPC3, FLII, PCDH19, TIMM13, SRRM4, DCTN1, DPP10, NPS, INSYN1, MSH2, CLRN3, CD40, DNAJA3, ZNF839, ASXL3, SMYD5, ARHGEF3, NOD1, TECPR2, ANKS1A, PLCB1, MDH1, PRR18, ODF1, GRM4, CADM2, PROK2, KCTD1, SEC22B, MDGA2, CACNA2D2, ARHGAP10, CXXC4, EIF4G3, TUT4, SURF6, KHDC4, SERPINB6, PRKAR1B, ALKBH5, GATA3, ANGPTL4, ADGRB3, RBM33, UBE2N, HP1BP3, ALPL, PIK3CG, ASPHD1, RSBN1L, IPO5, HAUS3, ACSF3, FREM2, SNRPN, SCP2, ZNF518B, LBX2, ITPR3, EPCAM, NOTCH2

Column: mmc7.xlsx-Table_S4-Unnamed_12
Genes (85): ADGRL3, NRGN, SAMSN1, MYBPC1, SLC6A6, AFG2A, ACSF3, NCOR2, TMPRSS15, AZIN1, UBR5, CDON, DENND1A, FGF14, TEX14, MED13L, HGF, SLC25A22, ZNF302, TENM1, ZFYVE9, RFLNB, USP15, LTBP1, CALD1, SEMA3E, ITCH, HYLS1, NTF3, NUP37, DAW1, SGCD, VPS53, MSANTD2, PABPN1L, TRIP12, XRCC2, ROBO2, RASGRP3, HEPACAM, ELP4, SPG7, NUDT6, RPUSD4, RAD51C, ANKRD11, CBFA2T3, IGF1, DRAM1, ORC1, DOC2B, CHODL, PANX3, SEMA3C, ROBO3, CCL20, WASHC3, EPS15, CRB2, GNPTAB, FGF2, CDH15, HSPA13, GLP2R, SLC22A31, DNER, ADGRB3, MON2, PRPF38A, ODF1, GAS7, TUT4, SPIC, SOS1, PUS3, HMGA2, MAGI2, DGKB, TTC39A, PRSS23, RNF141, TNRC6B, KLF10, VEGFA, AMPD3
